Source: Rummagene, which extracts columns of genes from supplementary tables. Genes are given as human symbols even where the study used another organism, and not in the table's order.

Genes (43): ATF4, BCAR1, BRAF, CREB3L4, CREBBP, DUSP4, DUSP6, EIF4EBP1, ELK1, ETS1, ETS2, FYN, HRAS, ITGA1, ITGA3, ITGA5, ITGAV, MAP2K1, MAP2K2, MAPK3, MKNK1, PPM1L, PPP1CA, PPP1R12A, PPP1R14B, PPP2CB, PPP2R2B, PPP2R3B, PPP2R5B, PRKACB, PRKAG2, PTPA, PXN, RAP2A, RPS6KA4, RRAS, SHC1, SRC, SRF, STAT1, YWHAG, YWHAH, YWHAZ
Column: jciinsight-7-159566-s208.xlsx-Pericytes-Unnamed_129
Caption: Supplemental table 5

Genes (39): AKT1, CD79A, CD79B, CHUK, FYN, GNA12, GNA13, GNA14, GNAI2, GNB1, GNB2, GNB4, GNG10, GNG5, HLA-A, HLA-B, HLA-DRB5, HRAS, IKBKE, ITPR2, LCP2, LYN, MAP2K1, MAP2K2, MAPK3, MEF2B, NFATC2, NFATC3, NFATC4, NFKB2, NFKBID, NFKBIE, PLCB2, PPP3CA, PPP3CB, RAP2A, RCAN2, RELA, RRAS
Column: jciinsight-7-159566-s208.xlsx-Pericytes-Unnamed_133
Caption: Supplemental table 5

Genes (11): AKT1, CD36, CD47, FYN, GUCY1A2, GUCY1B1, MAPK13, TGFB1, TGFBR2, TP53, VEGFA
Column: jciinsight-7-159566-s208.xlsx-Pericytes-Unnamed_137
Caption: Supplemental table 5

Genes (28): ACTR2, ACTR3, AKT1, ARPC1A, ARPC4, ARPC5L, CHUK, FYN, HLA-A, HLA-B, HLA-DRB5, IKBKE, ITPR2, LCP2, MAP2K1, MAP2K2, MAP3K1, NFATC2, NFATC3, NFATC4, NFKB2, NFKBID, NFKBIE, PPP3CA, PPP3CB, PTPN6, PTPRC, RELA
Column: jciinsight-7-159566-s208.xlsx-Pericytes-Unnamed_141
Caption: Supplemental table 5

Genes (55): AKT1, BCL2L1, CCND3, CD72, CD79A, CD79B, CLCF1, CTNNB1, EDA, FOXO3, FOXO4, FYN, HRAS, IFIT2, IFIT3, IFNAR2, IL6ST, INPP5K, IRAK1, IRAK4, IRF7, IRF9, ISG15, LYN, MAP2K1, MAP2K2, MAPK3, MAVS, NFATC2, NFATC3, NFATC4, NFKB2, PAG1, PLAAT4, PPP3CA, PPP3CB, PRKCH, PRKCZ, PTPN6, RAP2A, RASGRP2, RELA, RRAS, SHC1, SRC, STAT1, STAT2, STING1, SYNJ1, TGFB1, TGFB2, TGFB3, TNF, TNFSF10, TNFSF13B
Column: jciinsight-7-159566-s208.xlsx-Pericytes-Unnamed_146
Caption: Supplemental table 5

Genes (11): CCL2, CEBPB, CHUK, IKBKE, IL17RC, MAPK13, MAPK3, NFKB2, NFKBID, NFKBIE, RELA
Column: jciinsight-7-159566-s208.xlsx-Pericytes-Unnamed_150
Caption: Supplemental table 5

Genes (41): AKT1, CFL1, COL10A1, COL18A1, COL1A1, COL1A2, COL3A1, FYN, HLA-A, HLA-B, HLA-E, HLA-F, HRAS, HSPA8, IRAK4, JAK3, LCP2, MAP2K1, MAP2K2, MAP2K3, MAP3K1, MAP3K11, MAP3K12, MAP3K3, MAPK13, MAPK3, NECTIN2, NFATC2, NFATC3, NFATC4, NFKB2, PTPN6, PXN, RAP2A, RASSF5, RELA, ROCK1, RRAS, TNFSF10, VAV3, WIPF1
Column: jciinsight-7-159566-s208.xlsx-Pericytes-Unnamed_154
Caption: Supplemental table 5

Genes (26): ADCY1, ADCY3, ADCY4, AKT1, APLNR, CCL2, GNA13, GNAI2, HDAC5, HRAS, ICAM1, MAP2K1, MAP2K2, MAPK3, MEF2B, NFKB2, PLCB2, PRKAA1, PRKAG2, PRKCH, PRKCZ, RAP2A, RELA, RPS6KB2, RRAS, SP1
Column: jciinsight-7-159566-s208.xlsx-Pericytes-Unnamed_158
Caption: Supplemental table 5

Genes (38): AKT1, ATF4, CHUK, COL10A1, COL18A1, COL1A1, COL1A2, COL3A1, CREB3L4, CREBBP, DDR2, FSCN1, HLA-A, HLA-B, HLA-DRB5, HLA-E, HLA-F, ICAM1, IKBKE, IL32, IRF8, LTBR, MAPK13, MAPK3, NFKB2, NFKBID, NFKBIE, NGFR, PLCB2, PLCD3, PLCL2, RELA, STAT1, STAT2, TNF, TNFRSF11B, TNFRSF1A, TNFRSF1B
Column: jciinsight-7-159566-s208.xlsx-Pericytes-Unnamed_162
Caption: Supplemental table 5

Genes (36): ACVR2B, AKT1, HLA-A, HLA-B, HLA-DPA1, HLA-DPB1, HLA-DRB5, HLA-E, HLA-F, HRAS, IFNAR2, IL10RB, IRF9, JAK3, LAG3, LGALS9, MAPK3, MGAT5, NFATC2, NFATC3, NFATC4, PPM1L, PPP2CB, PPP2R2B, PPP2R3B, PPP2R5B, PTPA, PTPN6, RAP2A, RRAS, SMAD2, STAT1, STAT2, TGFB1, TGFBR2, VEGFA
Column: jciinsight-7-159566-s208.xlsx-Pericytes-Unnamed_166
Caption: Supplemental table 5

Genes (29): FGFR3, HRAS, IGF2R, IL10RB, IL17RC, IL1R1, IL20RB, IL6ST, MAP2K1, MAP2K2, MAP3K11, MAP3K12, MAP3K20, MAPK13, MAPK3, NDUFA13, NGFR, NTRK2, PDGFRB, PIM1, PTPN6, RAP2A, RRAS, SOCS1, SRC, TGFB1, TGFB2, TGFBR2, VEGFA
Column: jciinsight-7-159566-s208.xlsx-Pericytes-Unnamed_170
Caption: Supplemental table 5

Genes (19): AKT1, BCL2L1, CEBPB, HRAS, JAK3, MAP2K1, MAP2K2, MAPK3, NFKB2, PTPN1, PTPN6, RAP2A, RELA, RRAS, SHC1, SOCS1, STAT1, STAT2, STAT6
Column: jciinsight-7-159566-s208.xlsx-Pericytes-Unnamed_174
Caption: Supplemental table 5

Genes (23): CHUK, ELK1, FYN, HRAS, IKBKE, LCP2, MAP2K1, MAP2K2, MAP3K1, MAPK3, NFATC2, NFATC3, NFATC4, NFKB2, PAG1, PPP3CA, PPP3CB, PTPRC, RAP2A, RASA1, RELA, RRAS, VAV3
Column: jciinsight-7-159566-s208.xlsx-Pericytes-Unnamed_179
Caption: Supplemental table 5

Genes (21): ACVR2B, BMP4, CREBBP, HOXC9, HRAS, IRF7, MAP2K1, MAP2K2, MAP2K3, MAPK13, MAPK3, RAP2A, RRAS, SERPINE1, SMAD2, SMAD4, TFE3, TGFB1, TGFB2, TGFB3, TGFBR2
Column: jciinsight-7-159566-s208.xlsx-Pericytes-Unnamed_183
Caption: Supplemental table 5

Genes (7): IFNAR2, NFKB2, PTPN6, RELA, SOCS1, STAT1, STAT2
Column: jciinsight-7-159566-s208.xlsx-Pericytes-Unnamed_187
Caption: Supplemental table 5

Genes (58): CCL2, CCN2, CD14, COL10A1, COL11A1, COL12A1, COL15A1, COL16A1, COL17A1, COL1A1, COL1A2, COL26A1, COL27A1, COL4A3, COL4A4, COL5A1, COL5A2, COL5A3, COL6A1, COL6A2, COL6A3, COL6A6, COL8A1, COL8A2, CSF1, EDN1, FGF1, FN1, IFNAR2, IFNGR2, IGF1, IGFBP3, IGFBP4, IGFBP5, IL1R1, IL1RAP, LEPR, LY96, MYH9, MYL3, MYL6B, MYL7, MYL9, NFKB2, NGFR, PDGFA, RELA, SERPINE1, SMAD2, STAT1, TGFB1, TGFB3, TGFBR1, TGFBR2, TLR4, TNFRSF1A, VCAM1, VEGFC
Column: jciinsight-7-159566-s208.xlsx-Fibroblast_1_9-Unnamed_5
Caption: Supplemental table 5

Genes (77): ACVR1, ACVR1B, ACVR2A, ANAPC2, ARAF, ASXL1, CACNA1A, CACNA1C, CALM3, CAPN1, CAPN10, CAPNS1, CAT, CBX8, CCND1, CDC25B, CDC27, CDK1, CDK2, CDK4, CDK6, CDKN2B, CEBPB, CHEK1, DLAT, E2F4, EIF4E, EIF4EBP1, ELK3, ETS1, EZH2, FOXO4, GADD45A, HIPK2, HRAS, IRF3, MAP2K3, MAP2K4, MAP2K7, MAPKAPK2, MAPKAPK3, MAPKAPK5, MRE11, NFAT5, NFATC4, NFKB2, PDHB, PDK3, PDK4, PIK3CA, PML, PPP2R1A, PPP2R2B, PPP2R5B, PPP3CB, PPP3CC, PPP3R1, PTEN, PTPA, RAF1, RAP1B, RASD1, RASSF5, RING1, RPS6KA4, SAA1, SAA2, SERPINE1, SMAD2, SOD2, STING1, TGFB1, TGFB3, TGFBR1, TGFBR2, TP53, YPEL3
Column: jciinsight-7-159566-s208.xlsx-Fibroblast_1_9-Unnamed_9
Caption: Supplemental table 5

Genes (17): BAK1, IFI35, IFI6, IFIT3, IFITM1, IFITM2, IFITM3, IFNAR2, IFNGR2, ISG15, MX1, OAS1, PTPN2, RELA, STAT1, STAT2, TAP1
Column: jciinsight-7-159566-s208.xlsx-Fibroblast_1_9-Unnamed_13
Caption: Supplemental table 5

Genes (91): ACVR1, ACVR1B, ACVR2A, ARAF, ATF4, CACNA1A, CACNA1C, CALM3, CASP3, CCL2, CCN2, CCND1, CDC42, CEBPB, COL10A1, COL1A1, COL1A2, COL5A3, CREB1, CREB3, CTNNB1, DIRAS3, DVL1, DVL3, EDN1, EZH2, FOXO4, FZD1, FZD3, HIF1A, HRAS, IL1R1, IL1RAP, IRS2, ITGA1, ITGAV, ITGB1, ITGB2, ITGB5, KLF9, LEPR, LRP5, MAP2K3, MAP2K4, MAP2K7, MAPK11, MAPK9, MYL11, MYL12A, MYL3, MYL6B, MYL7, MYL9, NFKB2, NFKBIB, NGFR, NOX4, PDGFA, PIK3CA, PRKACB, PRKCD, PRKD1, PTEN, RAC1, RAC3, RAF1, RAP1B, RASD1, RELA, RHOBTB1, RHOBTB2, RHOG, RND1, RND3, RPS6KB2, SERPINE1, SMAD2, SMO, SOD2, SOS2, TFRC, TGFB1, TGFB3, TGFBR1, TGFBR2, TLR4, TNFRSF1A, VCAM1, VEGFC, WNT4, WNT5A
Column: jciinsight-7-159566-s208.xlsx-Fibroblast_1_9-Unnamed_17
Caption: Supplemental table 5

Genes (70): ABCA1, ACADL, ACSS2, ADAM10, AGTRAP, APP, ATG13, ATG4B, ATG4D, ATP5F1E, DOT1L, EPAS1, FOXO4, G6PD, GABPB2, GADD45A, GLS, GOT2, H1-2, HIF1A, HMGCS2, IDH2, LDHA, LDHB, MAP1LC3A, MAP1LC3B, MT-CYB, MT-ND6, NDRG1, NDUFA1, NDUFA13, NDUFA2, NDUFA3, NDUFA6, NDUFA7, NDUFB1, NDUFB2, NDUFB3, NDUFS4, NDUFS6, NFKB2, PGAM1, POLR2F, POLR3D, PPIF, RELA, SF3A1, SLC25A4, SLC2A1, SOD1, SOD2, SOD3, TIMM10, TIMM13, TIMM23, TIMM23B, TIMM44, TIMM50, TIMM8A, TIMM8B, TOMM22, TOMM40L, TOMM5, TP53, TP73, TRIM28, TSPO, TUBA1A, TUBA1C, VDAC2
Column: jciinsight-7-159566-s208.xlsx-Fibroblast_1_9-Unnamed_21
Caption: Supplemental table 5

Genes (27): ACVR1, ACVR1B, ACVR2A, BMP4, CDC42, GSC, HOXC9, HRAS, INHBA, INHBB, IRF7, MAP2K3, MAP2K4, MAPK11, MAPK9, RAF1, RAP1B, RASD1, RUNX2, SERPINE1, SMAD2, SOS2, TGFB1, TGFB3, TGFBR1, TGFBR2, VDR
Column: jciinsight-7-159566-s208.xlsx-Fibroblast_1_9-Unnamed_25
Caption: Supplemental table 5

Genes (44): ATF4, BCL2L1, CALM3, CAMK2D, CAMK2G, CDC42, CFL1, CREB1, CREB3, CSK, EGR1, ETS1, GAB1, GSK3A, HRAS, INPPL1, MAP2K3, MAP2K4, MAP2K7, MAP3K3, MAP3K5, MAP3K9, MAPK11, MAPK9, NFAT5, NFATC4, NFKB2, NFKBIB, PIK3CA, POU2F2, PPP3CB, PPP3CC, PPP3R1, PTEN, RAC1, RAF1, RAP1B, RASD1, RASSF5, RELA, RPS6KB2, SHC1, SOS2, VAV2
Column: jciinsight-7-159566-s208.xlsx-Fibroblast_1_9-Unnamed_29
Caption: Supplemental table 5

Genes (16): APAF1, BID, BIRC2, CASP2, CASP3, CDC42, CYCS, MADD, MAP2K4, MAP4K2, NFKB2, NFKBIB, PAK4, RELA, TNFRSF1A, TRAF2
Column: jciinsight-7-159566-s208.xlsx-Fibroblast_1_9-Unnamed_33
Caption: Supplemental table 5

Genes (59): ANAPC2, BIRC2, CRYAB, DNAJB11, DNAJB12, DNAJB5, DNAJC1, DNAJC15, DNAJC16, DNAJC21, DNAJC30, DNAJC5, DNAJC9, ELOB, HLA-A, HLA-F, HSP90AB1, HSP90B1, HSPA9, MED20, NEDD4L, PSMB10, PSMB9, PSMC4, PSMC6, PSMD1, PSMD11, PSMD14, PSMD2, PSMD3, PSME2, SKP1, SMO, TAP1, TAP2, UBA1, UBE2A, UBE2D1, UBE2F, UBE2G1, UBE2G2, UBE2J1, UBE2K, UBE2L6, UBE2M, UBE2N, UBE2Q1, UBE2Q2, UBE2S, UBE2W, UBE2Z, USP18, USP25, USP31, USP32, USP36, USP38, USP40, USP45
Column: jciinsight-7-159566-s208.xlsx-Fibroblast_1_9-Unnamed_37
Caption: Supplemental table 5

Genes (39): ADCY3, BCAR1, CDC42, DIRAS3, EGR1, ELMO2, GNA12, GNA15, GNAQ, GNB1, GNB2, GNB3, GNB4, GNG10, GNG11, HRAS, MAP2K4, MAPK9, MYL11, MYL12A, MYL3, MYL6B, MYL7, MYL9, PAK4, PIK3CA, PLCB4, PRKCD, PRKD1, RAC1, RAC3, RAF1, RAP1B, RASD1, RHOBTB1, RHOBTB2, RHOG, RND1, RND3
Column: jciinsight-7-159566-s208.xlsx-Fibroblast_1_9-Unnamed_41
Caption: Supplemental table 5

Genes (45): ARAF, BCL2L1, CCND1, CCND3, CDC42, DIRAS3, EIF4EBP1, GNA12, GNB1, GNB2, GNB3, GNB4, GNG10, GNG11, HRAS, IQGAP1, ITGAV, ITGB2, LASP1, LIMK1, LIMK2, MAP2K4, MAP4K4, MAPK9, MYL7, MYL9, NFKBIB, NOX4, PIK3CA, PRKCD, PRKD1, RAC1, RAC3, RAF1, RAP1B, RASD1, RELA, RHOBTB1, RHOBTB2, RHOG, RND1, RND3, VASP, VCAM1, VEGFC
Column: jciinsight-7-159566-s208.xlsx-Fibroblast_1_9-Unnamed_45
Caption: Supplemental table 5

Genes (49): ABCA1, ABCC3, ABCC4, ACSL3, ACSL5, ALDH18A1, ALDH1A1, ALDH1A3, ALDH1B1, ALDH1L2, ALDH2, ALDH3A1, ALDH3A2, ALDH4A1, ALDH7A1, CAT, CD14, CES2, CHST11, CHST15, FABP6, FMO1, FMO3, GSTM3, HMGCS1, HMGCS2, HS6ST1, IL1R1, IL1RAP, IL4I1, LY96, MAP2K4, MAP2K7, MAPK9, MGMT, MGST1, NDST1, NDST2, NGFR, PAPSS2, RARA, SLC27A1, SLC27A5, SLC35A2, SOD3, SULT1A3, TLR4, TNFRSF1A, TRAF2
Column: jciinsight-7-159566-s208.xlsx-Fibroblast_1_9-Unnamed_49
Caption: Supplemental table 5

Genes (64): ADAMTS4, ATF4, CALM3, CAMK2D, CAMK2G, CCL2, CCND1, CEBPB, CEBPD, CREB1, CREB3, CSF1, CTNNB1, DAAM1, DKK2, DVL1, FN1, FZD1, FZD3, GNAQ, HRAS, IL16, IL1R1, IL1RAP, IL32, IL7, LRP5, LTBR, MAP2K3, MAP2K4, MAP2K7, MAPK9, MAPKAPK2, MIF, NFAT5, NFATC4, NFKBIB, NGFR, PDGFA, PIK3CA, PLCB4, PPP3CB, PPP3CC, PPP3R1, PRKCD, PRKD1, RAC1, RAF1, RAP1B, RASD1, RELA, ROR2, SFRP5, SMO, TGFB1, TLR4, TNFRSF1A, TRAF2, TRAF3, VCAM1, VEGFC, WIF1, WNT4, WNT5A
Column: jciinsight-7-159566-s208.xlsx-Fibroblast_1_9-Unnamed_53
Caption: Supplemental table 5

Genes (26): ATP5F1E, ATP5ME, ATP5MF, ATP5PO, COX17, COX4I1, COX8A, CYCS, DMAC2L, MT-CO3, MT-CYB, NDUFA1, NDUFA13, NDUFA2, NDUFA3, NDUFA6, NDUFA7, NDUFB1, NDUFB2, NDUFB3, NDUFS4, NDUFS6, UQCR10, UQCR11, UQCRQ, VPS9D1
Column: jciinsight-7-159566-s208.xlsx-Fibroblast_1_9-Unnamed_57
Caption: Supplemental table 5

Genes (8): IFNAR2, IFNGR2, NFKB2, PTPN2, RAF1, RELA, STAT1, STAT2
Column: jciinsight-7-159566-s208.xlsx-Fibroblast_1_9-Unnamed_61
Caption: Supplemental table 5

Genes (22): ADCY3, GNA12, GNA15, GNAQ, GNB1, GNB2, GNB3, GNB4, GNG10, GNG11, IL1R1, IL1RAP, MAP2K3, MAP2K4, MAP2K7, MAPK11, MAPK9, NFKB2, NFKBIB, PRKACB, RELA, TAB2
Column: jciinsight-7-159566-s208.xlsx-Fibroblast_1_9-Unnamed_65
Caption: Supplemental table 5

Genes (11): CALR, CD74, HLA-A, HLA-DRB1, HLA-DRB5, HLA-F, MR1, NLRC5, PSMB9, TAP1, TAP2
Column: jciinsight-7-159566-s208.xlsx-Fibroblast_1_9-Unnamed_69
Caption: Supplemental table 5

Genes (28): CD14, CEBPB, COL1A1, CSNK2A1, CYP19A1, HRAS, IL1R1, IL1RAP, MAP2K3, MAP2K4, MAP2K7, MAP4K4, MAPK11, MAPK9, MAPKAPK2, MCL1, NFKB2, NFKBIB, NGFR, PIK3CA, RAF1, RAP1B, RASD1, RELA, SHC1, SOS2, TNFRSF1A, TRAF2
Column: jciinsight-7-159566-s208.xlsx-Fibroblast_1_9-Unnamed_73
Caption: Supplemental table 5

Genes (73): ACVR2A, ANAPC1, ANAPC13, ANAPC2, ARAF, ASXL1, CACNA1C, CALM3, CAPN10, CAPNS1, CAT, CBX8, CDC25B, CDK2, CDKN1A, CDKN2A, CDKN2B, CEBPB, DHCR24, DLAT, E2F4, EIF4EBP1, ELK3, EP300, ETS1, ETS2, FZR1, GADD45A, HIPK2, HRAS, IKBKE, ING1, IRF3, KAT2B, MAP2K2, MAPK1, MAPK12, MAPKAPK2, MAPKAPK3, MDM2, MRAS, NFATC3, NFATC4, NFKB2, PDK3, PDK4, PIK3R1, PML, PPP2CA, PPP2CB, PPP2R1B, PPP2R2B, PPP3CB, PPP3CC, PTEN, PTPA, RAP2A, RAP2B, RASSF5, RING1, RPS6KA4, RRAS, SMAD2, SMAD9, SOD2, STING1, TGFB1, TGFB3, TGFBR1, TGFBR2, TP53, YPEL3, ZFP36L1
Column: jciinsight-7-159566-s208.xlsx-Fibroblast_6_7-Unnamed_5
Caption: Supplemental table 5

Genes (53): BAX, CERT1, COL10A1, COL15A1, COL17A1, COL23A1, COL27A1, COL4A1, COL4A2, COL4A3, COL4A4, COL5A2, COL6A1, COL6A2, COL6A3, COL6A5, COL6A6, COL7A1, COL8A1, CSF1, CXCL3, FAS, ICAM1, IFNAR2, IFNGR1, IFNGR2, IGF1R, IGFBP4, IGFBP5, IL1R1, IL1R2, IL33R, LBP, LY96, MMP2, MYH9, MYL3, NFKB2, NGFR, PDGFA, PGF, SMAD2, STAT1, TGFB1, TGFB3, TGFBR1, TGFBR2, TIMP1, TLR4, TNFRSF1A, TNFRSF1B, VCAM1, VEGFA
Column: jciinsight-7-159566-s208.xlsx-Fibroblast_6_7-Unnamed_9
Caption: Supplemental table 5

Genes (18): BAX, IFI35, IFI6, IFITM1, IFITM2, IFITM3, IFNAR2, IFNGR1, IFNGR2, ISG15, JAK2, MED14, MX1, OAS1, PTPN2, STAT1, STAT2, TAP1
Column: jciinsight-7-159566-s208.xlsx-Fibroblast_6_7-Unnamed_13
Caption: Supplemental table 5

Genes (71): ACLY, AGTRAP, APEX1, ATG10, ATG12, ATG3, ATP5F1A, ATP5F1E, BAX, COXFA4L2, CYC1, DOT1L, EPAS1, ESRRA, G6PD, GABPB2, GADD45A, GOT2, GTF3C2, H1-10, HIF1A, IDH2, MAP1LC3A, MAP1LC3C, MAPK1, MAPK12, MT-CYB, MT-ND3, NAMPT, NDRG1, NDUFA13, NDUFA2, NDUFA3, NDUFA6, NDUFA7, NDUFB1, NDUFB10, NDUFB11, NDUFB2, NDUFB3, NDUFB4, NDUFS3, NDUFS4, NDUFS6, NFKB2, NR1H2, PAM16, PCK2, PFKFB3, POLR2F, POLR3D, PPIF, RARB, RBBP8, RPTOR, SCNN1A, SDHD, SF3A1, SLC25A4, SLC2A1, SOD2, STK11, TIMM23, TIMM44, TIMM50, TIMM8B, TOMM5, TP53, TUBA1C, VDAC1, VDAC2
Column: jciinsight-7-159566-s208.xlsx-Fibroblast_6_7-Unnamed_17
Caption: Supplemental table 5

Genes (16): CALR, CD74, HLA-A, HLA-DMA, HLA-DPA1, HLA-DQA1, HLA-DQB1, HLA-DRB1, HLA-DRB5, HLA-F, MR1, NLRC5, PSMB9, TAP1, TAP2, TAPBP
Column: jciinsight-7-159566-s208.xlsx-Fibroblast_6_7-Unnamed_21
Caption: Supplemental table 5

Genes (78): ACVR2A, ARAF, BRD4, CACNA1C, CALM3, CEBPB, COL10A1, CTNNB1, DIRAS3, DVL3, ELK1, FZD10, FZD3, FZD8, GLIS1, HIF1A, HRAS, ICAM1, IKBKE, IL1R1, IL1R2, IL33, IL33R, IL36G, ITGA1, ITGA2, ITGAV, JAK2, KLF9, MAP2K2, MAPK1, MAPK12, MAPK9, MRAS, MYL12B, MYL3, NFKB2, NGFR, NOX4, PDGFA, PGF, PIK3R1, PRKAR2B, PRKCA, PTEN, PTK2, RAC1, RAP2A, RAP2B, RHOBTB2, RHOD, RHOF, RHOG, RHOU, RIPK1, RND1, RND3, RPS6KB2, RRAS, SMAD2, SNAI1, SOD2, TCF3, TCF7, TFRC, TGFB1, TGFB3, TGFBR1, TGFBR2, TIMP1, TLR4, TNFRSF1A, TNFRSF1B, TRADD, VCAM1, VEGFA, YAP1, ZNF875
Column: jciinsight-7-159566-s208.xlsx-Fibroblast_6_7-Unnamed_25
Caption: Supplemental table 5

Genes (32): CEBPB, CSNK2A2, CYP19A1, ELK1, HRAS, IKBKE, IL1R1, IL1R2, IL33, IL33R, IL36G, IL6ST, JAK2, LBP, MAP2K2, MAP4K4, MAPK1, MAPK12, MAPK9, MAPKAPK2, MCL1, MRAS, NFKB2, NGFR, PIK3R1, RAP2A, RAP2B, RRAS, SHC1, TNFRSF1A, TNFRSF1B, VEGFA
Column: jciinsight-7-159566-s208.xlsx-Fibroblast_6_7-Unnamed_29
Caption: Supplemental table 5

Genes (45): ARAF, BAX, BCL2L1, CCND3, CXCL1, DIRAS3, EIF4EBP1, GNA12, GNA13, GNB1, GNB4, GNG10, HRAS, ICAM1, IKBKE, ITGAV, LASP1, MAP2K2, MAP4K4, MAPK1, MAPK12, MAPK9, MMP2, MRAS, MYL12B, NOX4, PGF, PIK3R1, PLCB2, PRKCA, PTK2, RAC1, RAP2A, RAP2B, RHOBTB2, RHOD, RHOF, RHOG, RHOU, RND1, RND3, RRAS, VASP, VCAM1, VEGFA
Column: jciinsight-7-159566-s208.xlsx-Fibroblast_6_7-Unnamed_33
Caption: Supplemental table 5

Genes (38): ADCY3, ADCY4, BCAR1, DIRAS3, DOCK1, EGR1, ELK1, GNA12, GNA13, GNA14, GNB1, GNB4, GNG10, HRAS, MAP2K2, MAPK1, MAPK12, MAPK9, MRAS, MYL12B, MYL3, PAK3, PIK3R1, PLCB2, PLCB3, PRKCA, PTK2, RAC1, RAP2A, RAP2B, RHOBTB2, RHOD, RHOF, RHOG, RHOU, RND1, RND3, RRAS
Column: jciinsight-7-159566-s208.xlsx-Fibroblast_6_7-Unnamed_37
Caption: Supplemental table 5

Genes (32): CDKN1A, CISH, FGFR3, HRAS, IGF1R, IL13RA2, IL15RA, IL18R1, IL1R1, IL1R2, IL33R, IL6ST, JAK2, MAP2K2, MAP3K11, MAPK1, MAPK12, MAPK9, MRAS, NDUFA13, NGFR, PIM1, PTPN2, RAC1, RAP2A, RAP2B, RRAS, SOCS2, TGFB1, TGFBR1, TGFBR2, VEGFA
Column: jciinsight-7-159566-s208.xlsx-Fibroblast_6_7-Unnamed_41
Caption: Supplemental table 5

Genes (39): ACVR2A, HLA-A, HLA-DMA, HLA-DPA1, HLA-DQA1, HLA-DQB1, HLA-DRB1, HLA-DRB5, HLA-F, HRAS, IFNAR2, JAK2, JAK3, LGALS9, MAPK1, MAPK12, MAPK9, MRAS, NFATC3, NFATC4, PDCD1LG2, PIK3R1, PPP2CA, PPP2CB, PPP2R1B, PPP2R2B, PRDM1, PTPA, RAP2A, RAP2B, RRAS, SMAD2, STAT1, STAT2, TCF7, TGFB1, TGFBR1, TGFBR2, VEGFA
Column: jciinsight-7-159566-s208.xlsx-Fibroblast_6_7-Unnamed_45
Caption: Supplemental table 5

Genes (46): ABCC3, ACSL1, ACSL4, ALDH18A1, ALDH1A1, ALDH2, ALDH3B1, ALDH6A1, APOC1, APOE, CAT, CHST10, CHST11, CHST15, CHST3, GSTK1, GSTM3, GSTM5, GSTP1, HMGCS1, HS2ST1, HS3ST3A1, HS6ST1, IL1R1, IL1R2, IL33, IL33R, IL36G, IL4I1, LBP, LY96, MAP3K1, MAPK9, MGST2, MGST3, NGFR, NR1H2, PPARGC1B, SCARB1, SLC27A1, SLC27A4, SLC35A2, SMOX, TLR4, TNFRSF1A, TNFRSF1B
Column: jciinsight-7-159566-s208.xlsx-Fibroblast_6_7-Unnamed_49
Caption: Supplemental table 5

Genes (23): ACVR2A, BMP4, EP300, HOXC9, HRAS, IRF7, MAP2K2, MAPK1, MAPK12, MAPK9, MRAS, RAP2A, RAP2B, RRAS, RUNX2, SKI, SMAD2, SMAD9, TGFB1, TGFB3, TGFBR1, TGFBR2, VDR
Column: jciinsight-7-159566-s208.xlsx-Fibroblast_6_7-Unnamed_53
Caption: Supplemental table 5

Genes (53): ANAPC1, ANAPC2, BIRC3, CRYAB, DNAJB11, DNAJC16, DNAJC21, DNAJC24, DNAJC9, ELOB, FZR1, HLA-A, HLA-F, HSCB, HSP90AB1, HSP90B1, HSPA12A, HSPA4, HSPB8, HSPE1, MDM2, PSMA6, PSMB1, PSMB10, PSMB9, PSMD1, PSME2, TAP1, TAP2, UBD, UBE2A, UBE2D1, UBE2F, UBE2G2, UBE2H, UBE2J1, UBE2K, UBE2L6, UBE2M, UBE2N, UBE2Q1, UBE2R2, UBE2S, USP11, USP12, USP18, USP21, USP22, USP36, USP37, USP38, USP45, USP9X
Column: jciinsight-7-159566-s208.xlsx-Fibroblast_6_7-Unnamed_57
Caption: Supplemental table 5

Genes (52): BCL2L1, CALM3, CCND3, CD70, CD79B, CSK, CTNNB1, FYN, GAB1, HCK, HRAS, IFIH1, IFNAR2, IFNGR1, IFNGR2, IL15, IL33, IL36G, IL6ST, IRF3, IRF7, ISG15, JAK2, MAP2K2, MAP4K4, MAPK1, MCL1, MRAS, NFATC3, NFATC4, NFKB2, PAG1, PIK3R1, PLAAT4, PPP3CB, PPP3CC, PRKCA, RAC1, RAP2A, RAP2B, RRAS, SHC1, STAT1, STAT2, STING1, TGFB1, TGFB3, TLR3, TNFSF13B, TNFSF14, TRAF3, TRAF4
Column: jciinsight-7-159566-s208.xlsx-Fibroblast_6_7-Unnamed_61
Caption: Supplemental table 5

Genes (36): ARAF, BMP4, CSNK2A2, EP300, FGFR3, HDAC2, HRAS, IGF1R, IL1R1, IL1R2, IL33, IL36G, LTBR, MAP3K1, MAP4K4, MRAS, NFKB2, NGFR, PIK3R1, RAP2A, RAP2B, RELB, RIPK1, RRAS, TGFBR1, TGFBR2, TLR3, TLR4, TNFAIP3, TNFRSF1A, TNFRSF1B, TNFSF13B, TNIP1, TRADD, TRAF3, UBE2N
Column: jciinsight-7-159566-s208.xlsx-Fibroblast_6_7-Unnamed_66
Caption: Supplemental table 5

Genes (19): BCL2L1, CDKN1A, CEBPB, CISH, HRAS, JAK2, JAK3, MAP2K2, MAPK1, MRAS, NFKB2, PIK3R1, RAP2A, RAP2B, RRAS, SHC1, SOCS2, STAT1, STAT2
Column: jciinsight-7-159566-s208.xlsx-Fibroblast_6_7-Unnamed_70
Caption: Supplemental table 5

Genes (8): IFNAR2, IFNGR1, IFNGR2, JAK2, NFKB2, PTPN2, STAT1, STAT2
Column: jciinsight-7-159566-s208.xlsx-Fibroblast_6_7-Unnamed_74
Caption: Supplemental table 5

Genes (36): CD58, COL10A1, HLA-A, HLA-DMA, HLA-DQA1, HLA-DQB1, HLA-DRB1, HLA-DRB5, HLA-F, ICAM1, IKBKE, IL15, IL32, IL33, IL36G, IRF8, JAK2, LTBR, MAPK1, MAPK12, MAPK9, NFKB2, NGFR, PIK3R1, PLCB2, PLCB3, PLCD3, PLCH1, RELB, STAT1, STAT2, TLR3, TLR4, TNFRSF1A, TNFRSF1B, TREM2
Column: jciinsight-7-159566-s208.xlsx-Fibroblast_6_7-Unnamed_79
Caption: Supplemental table 5

Genes (17): HLA-A, HLA-DMA, HLA-DQA1, HLA-DQB1, HLA-DRB1, HLA-DRB5, IFNGR1, IFNGR2, IL18R1, IL6ST, NGFR, STAT1, TGFB1, TGFBR1, TGFBR2, TNFRSF1A, TNFRSF1B
Column: jciinsight-7-159566-s208.xlsx-Fibroblast_6_7-Unnamed_83
Caption: Supplemental table 5

Genes (11): ELK1, IKBKE, MAP3K1, MAPK1, MAPK12, MAPK9, NFATC3, NFATC4, NFKB2, TNFSF13B, TRAF3
Column: jciinsight-7-159566-s208.xlsx-Fibroblast_6_7-Unnamed_87
Caption: Supplemental table 5

Genes (22): CALM3, CSK, ELK1, FYN, HRAS, IKBKE, MAP2K2, MAP3K1, MAPK1, MRAS, NFATC3, NFATC4, NFKB2, PAG1, PIK3R1, PPP3CB, PPP3CC, RAC1, RAP2A, RAP2B, RRAS, SHB
Column: jciinsight-7-159566-s208.xlsx-Fibroblast_6_7-Unnamed_91
Caption: Supplemental table 5

Genes (6): APEX1, EP300, H1-10, HMGB2, NME1, SET
Column: jciinsight-7-159566-s208.xlsx-Fibroblast_6_7-Unnamed_95
Caption: Supplemental table 5

Genes (17): CEBPB, CXCL1, CXCL5, ELK1, HRAS, JAK2, MAP2K2, MAPK1, MAPK12, MAPK9, MAPKAPK2, MRAS, PIK3R1, RAP2A, RAP2B, RRAS, TIMP1
Column: jciinsight-7-159566-s208.xlsx-Fibroblast_6_7-Unnamed_99
Caption: Supplemental table 5

Genes (16): ELK1, IL33, IL33R, IL36G, LBP, LY96, MAP3K1, MAP4K4, MAPK1, MAPK12, NFKB2, TLR3, TLR4, TNFAIP3, TRAF4, UBD
Column: jciinsight-7-159566-s208.xlsx-Fibroblast_6_7-Unnamed_103
Caption: Supplemental table 5

Genes (19): B2M, BIRC3, HLA-C, HLA-F, HSP90AA1, HSP90AB1, HSP90B1, HSPA1A, HSPD1, PSMA5, PSMB10, PSMB7, PSMB9, PSMC3, PSMD1, PSME1, PSME2, SUGT1, UBE2L6
Column: jciinsight-7-159566-s209.xlsx-Fibroblast_1_9-Unnamed_10
Caption: Supplemental table 6

Genes (13): EXOSC8, PABPN1, PSMA5, PSMB10, PSMB7, PSMB9, PSMC3, PSMD1, PSME1, PSME2, TNFRSF1A, TNFSF10, TNFSF13B
Column: jciinsight-7-159566-s209.xlsx-Fibroblast_1_9-Unnamed_15
Caption: Supplemental table 6

Genes (10): HSP90AA1, HSPA1A, PSMA5, PSMB10, PSMB7, PSMB9, PSMC3, PSMD1, PSME1, PSME2
Column: jciinsight-7-159566-s209.xlsx-Fibroblast_1_9-Unnamed_20
Caption: Supplemental table 6

Genes (8): PSMA5, PSMB10, PSMB7, PSMB9, PSMC3, PSMD1, PSME1, PSME2
Column: jciinsight-7-159566-s209.xlsx-Fibroblast_1_9-Unnamed_25
Caption: Supplemental table 6

Genes (15): AGTRAP, APEX1, GABARAP, H3-3A, LDHA, LDHB, NDUFA7, PGK1, SOD2, TIMM10, TIMM17A, TIMM9, TOMM20, TUBA1C, XRCC5
Column: jciinsight-7-159566-s209.xlsx-Fibroblast_1_9-Unnamed_30
Caption: Supplemental table 6

Genes (10): BIRC3, CAPN1, FKBP1A, TIMM10, TIMM17A, TIMM9, TNFRSF1A, TNFSF10, TNIP1, TOMM20
Column: jciinsight-7-159566-s209.xlsx-Fibroblast_1_9-Unnamed_35
Caption: Supplemental table 6

Genes (5): IFI35, IFITM1, IFITM3, MX1, OAS1
Column: jciinsight-7-159566-s209.xlsx-Fibroblast_1_9-Unnamed_40
Caption: Supplemental table 6

Genes (7): BIRC3, MAP4K4, PARP14, ROCK1, SPTAN1, TNFRSF1A, TNFSF10
Column: jciinsight-7-159566-s209.xlsx-Fibroblast_1_9-Unnamed_45
Caption: Supplemental table 6

Genes (12): CAPN1, DNM2, HSPA1A, NAPA, PSMA5, PSMB10, PSMB7, PSMB9, PSMC3, PSMD1, PSME1, PSME2
Column: jciinsight-7-159566-s209.xlsx-Fibroblast_1_9-Unnamed_50
Caption: Supplemental table 6

Paper: PMC9536259 (part 3 of 4)
